Gene lists read by software from the paper's tables and supplementary files (Rummagene). Names were converted to human gene symbols, whatever the organism studied; row order is not kept.

Genes (10): FKBP1A, GABBR2, KCNK1, MTOR, FDX1, AQP1, ALDH2, SI, CHRM5, NT5C2
Column: 12859_2019_Article_3283.nxml--Protein_Gene
Caption: Five of them are supported by existing literature. There are two proteins without known **3**  Supporting references and docking scores of the top-ranking drug-target predictionsSICHRM5FKBP1AMTORALDH2NT5C2GABBR2KCNK1AQP1FDX1

Paper: PMC6912989
